Source: Rummagene, which extracts columns of genes from supplementary tables. Genes are given as human symbols even where the study used another organism, and not in the table's order.

Genes (15): APOB, BMP2, BMP4, CCND1, CD44, CDX2, CFTR, FSTL1, GCG, GJA1, IGF1, KLF4, PTGS2, SPP1, TLR2
Column: 12863_2022_1065_MOESM1_ESM.docx-0-Name
Caption: The scores of DEGs were calculated using the Cytoscape software, and the top **1**  Additional file 1: Table S1. Top 15 in network ranked by Closeness method and top 15 in network ranked by Radiality method

Genes (15): APOB, BMP2, BMP4, CCND1, CD44, CFTR, FSTL1, GCG, GJA1, GPT, IGF1, KLF4, PTGS2, SPP1, TLR2
Column: 12863_2022_1065_MOESM1_ESM.docx-1-Name

Genes (11): APOB, BMP2, BMP4, CCND1, CD44, CFTR, IGF1, KLF4, PTGS2, SPP1, TLR2
Column: 12863_2022_Article_1065.nxml--Gene_symbols
Caption: The scores of DEGs were calculated using the Cytoscape software, and the top **1**  Detailed information about the hub geneIGF1BMP4SPP1APOBCCND1CD44PTGS2CFTRBMP2KLF4TLR2

Paper: PMC9219145
